Paper: PMC6458892
Source: Rummagene, which extracts columns of genes from supplementary tables. Genes are given as human symbols even where the study used another organism, and not in the table's order.

Column: OMCL2019-1503478.nxml--Gene
Caption: were designed using the National Center for Biotechnology Information (NCBI) Primer-BLAST and listed in **Table 1**  Sequences of primers used in real-time PCRRPS9UXTGAPDHBAXBCL2HSF1HSP90Nrf2TXNRD1HO-1iNOSMCPIL-8IL-10
Genes (9): BAX, BCL2, GAPDH, HMOX1, HSF1, IL10, RPS9, TXNRD1, UXT
